Paper: PMC11404872
Gene lists read by software from the paper's tables and supplementary files (Rummagene). Names were converted to human gene symbols, whatever the organism studied; row order is not kept.

Column: medi-103-e39598.nxml-Table_2-Name
Genes (55): CHEK2 ADRB2 AR PTGS1 NCF1 MMP3 SERPINE1 CXCL8 ERBB2 PPARG THBD CCL2 HIF1A MMP9 MPO SPP1 CASP3 TNF MMP2 IL2 TGFB1 IL1A SLC2A4 IL6 IGF2 AKR1B1 NR3C2 IL10 IL1B IFNG CCND1 PON1 PTGS2 CAV1 ICAM1 MAPK1 ABCG2 ODC1 VCAM1 VEGFA CYP3A4 EGF HMOX1 EGFR STAT1 NOS3 F3 MMP1 AKT1 SELE CRP HSPB1 JUN TP53 INSR
